Paper: PMC11285669
Source: Rummagene, which extracts columns of genes from supplementary tables. Genes are given as human symbols even where the study used another organism, and not in the table's order.

Column: fmmed-02-830956.nxml-TABLE_4-Gene_name
Genes (10): NKD2 PTPN11 GRK6 PIK3C2B APOE EXOC3 THOC3 RPL37 MAT2B MCM2

Column: Table2.csv--gene_name
Genes (176): SRSF7 IL22RA2 GABRA1 STAMBP NAIP EXOC3 S1PR1 BDH2 CUL7 CDKN2C CNGA4 RPL8 NKD2 ARFGAP1 EXOSC10 SMNDC1 HSPA4 PSMA4 MPV17 AQP2 YWHAE FES SLC9A1 UBE2J2 POLR2K PLA2G12B PIGV UBE2N RPS6KB2 MEF2C BHLHA15 ARHGEF1 OR1F1 PHF5A THOC3 CXCL1 TTK OR2H1 CNOT6 GPT C1R GATM POLR3G GFUS ITGA7 TYROBP TAP1 DARS2 COX6C RAG1 CASP6 PSMA7 SSTR3 PIK3C2B IRS1 TNNC1 PATL1 ATP12A ADSS1 FGF19 EIF4E1B ATP6V0D1 PAPOLA SNAP23 ITK CHPT1 TYMP BET1 HNRNPA1L2 AMHR2 CDC40 CEL PGF LARS1 COX6A2 NLRX1 BIRC3 SNRNP70 CDC14B WEE1 PEX16 NBN FSHB PSMC2 MYC PGAP1 ZFYVE16 NNT OR10T2 MYL6B EXOG POLR2F RPL37 SNRPA1 CD81 LYPLA1 MUS81 EXOC7 ACP5 NUDT19 RICTOR MCM2 CYP4A11 CKMT1B UGT8 EREG CCNB1 PTAFR OR10Z1 FOXA3 LLGL1 GNPAT NEFL F2RL1 PYGM OR6Y1 TBKBP1 IDI2 CCL23 ULBP2 EFNA3 ATP6V1E1 TRIP6 CCL28 SOCS7 IFNA1 HSP90AB1 AP3M2 ENOPH1 SEPHS2 FLT4 GHR LALBA NDUFB3 DGKZ IDO1 MYL9 IRF9 TXNDC12 RPS23 TLR5 GABRG2 CCNE1 C1S NDUFB5 NR1H3 LIPG RPS29 UBE3A ARPC2 ANGPTL4 OR8I2 POLR3F DPYSL5 PPP3R2 APOE AGXT2 ADRA2B PSMB9 CYCS DCTN5 CMPK2 VPS4B ABCA2 MMP7 PRKCD PTPN11 CD1C OR8D1 MAT2B SGCB PPOX PCNA GRK6 ORC2 LDLRAP1
